Paper: PMC6591478
Gene lists read by software from the paper's tables and supplementary files (Rummagene). Names were converted to human gene symbols, whatever the organism studied; row order is not kept.

Column: 41467_2019_10591_MOESM3_ESM.txt--RNPEPL1
Caption: than 5%. To test associations between gene expression in each cohort separately, we used QTLTools5**1**  Supplementary Data 1
Genes (426): COL24A1, KIF5B, XRCC2, PSMA7, PEPD, STX7, OR8B8, KIF2A, MED16, ZNF175, ATP6V0B, AQP3, NTN1, ZP3, IFI27L1, TRMT112, PTTG2, UMODL1, PRMT6, FBXO31, CHST10, GNAL, FAM180A, STARD10, TTLL12, CHST9, PPP1R3C, ZNF732, EXTL3, PCIF1, DHX38, SRP9, GAPDH, DCTD, QRFPR, LRRC47, MRPL42, MRPL36, RRP15, TMC6, TMEM176A, GSTM5, LGI2, MTMR11, RO60, LYRM4, PDE4DIP, PNP, FLYWCH1, CASP7, FLYWCH2, CHN2, OGFR, VLDLR, CYB5R2, MT1E, CCDC9, FAM194C, HTATIP2, DENND5A, GAA, NTAQ1, AP2B1, MRI1, CLEC2B, CDK8, ZNF638, FGD4, USP16, ARSA, HHATL, GYPC, SNRNP25, ATG10, ATP10D, FAM107A, MCFD2, LIG3, SLC67A1, MPV17L2, NAGA, ZNF100, SNAPC4, TCF21, GEN1, ADAP1, TMEM62, GBA1, RXRB, ACCS, PTPRE, PSMD5, PCDHB11, SSTR4, CAT, PSPH, ELOVL4, ISM1, DPH2, TAS2R5, JUP, HAUS8, C4orf36, H2BC18, DGKH, BCAS2, CABLES2, OGDHL, NME1, ATP5MJ, LIAT1, ITGB3BP, B4GALT4, KLHL31, NUP210L, PCGF3, SRD5A3, LPP, TSPYL5, FGFRL1, TMEM161A, IFFO1, NT5C1A, SERPINB8, MARCHF3, EXOC3, PAM, TNFAIP6, HLA-DPB1, PRKCSH, CYBRD1, TNFSF18, NEK7, IDUA, SNRPC, NDUFS5, SH3BP1, BSPRY, FLVCR2, THNSL2, NPM1, FAM174B, MUC20, RRN3, PARVB, CPSF1, ADA2, ZNF566, CDH13, SLFN5, SYT13, CDO1, TMEM176B, ZC3H3, DHODH, REPIN1, GSTM1, SPPL2B, IL33R, NME4, RHOF, PDCD1LG2, LYSMD1, STK17A, OR4F6, POU2F3, EIF2AK4, CBLN3, DYNC2LI1, KDM1B, EPX, ANKIB1, ZFAND2A, UBE2R2, KBTBD12, BDH2, CAVIN4, RPAP1, SMN1, BTBD2, ESPL1, SLC39A6, NINJ1, MRPL28, ZNF34, TCN2, KRTAP9-3, REV3L, KLRK1, PIH1D1, ZNF83, LIG4, PSMD9, CCDC74B, DTHD1, TTC38, PIK3C2A, AIMP2, ZC3H4, AMZ2, ALDH1B1, PSMB3, CRIPTO, POGLUT1, GPR162, AKR1C2, CHRAC1, EIF2A, ZDHHC2, USP6, C1D, ZNF641, APTX, SNX31, DGCR6L, ACOX2, EFHB, DPYSL4, PARP4, FECH, CALHM4, IP6K3, LCA5L, EXOSC6, SUMO3, HLA-DQB1, UQCRFS1, CPNE5, GRM1, CRTAC1, ABCF1, TNFAIP8, PFN4, ZBTB3, SDK1, FARSB, ZNF507, ZNHIT1, NUDT8, SEC31B, GNB4, MRPL34, KATNAL2, ALDH7A1, PKP4, TMC4, INTS3, IDH2, RAB6B, FGFBP2, DTYMK, PPFIBP1, MFF, EPS15, CYP4F11, ACD, FZD7, CLEC12A, ASB15, RCAN1, INTS8, ECHS1, ERICH1, ERP27, CD55, TMEM80, H6PD, HTR3B, CTSH, PON3, RELN, IFT38, AZIN1, PAQR6, MRPL40, FAM153A, HAGH, PGAP6, CD163, NSMCE1, CNKSR1, CD151, ZNF780A, NDUFAF4, SLC7A8, DSCC1, APLNR, UBAC2, SYTL3, PBX3, SLC13A4, TBC1D3F, USP31, ZNF534, STAM, NUP42, SLC2A8, GNB3, TRMT61B, WHAMM, PYGB, GSTP1, AKAP3, WDSUB1, UCP2, MRPL14, HK1, SWAP70, CCDC90B, FMO5, DGCR6, NPRL3, ANKRD36B, BTNL9, STON1-GTF2A1L, POLR2L, PPP5C, CENPA, CASP9, NSL1, PNMA8A, ACTMAP, SLC38A11, RASGRF2, TJP2, SERF1B, PSD3, RNASEH2B, MX1, HPR, DPY19L4, PRPSAP2, TAS2R43, KPNA1, TES, RNF141, ATP5MC2, USP30, EXOC2, ZNF528, FOXRED2, NOP53, GTF2H5, SLC25A27, PHYH, CENPV, ZNF660, DISP2, SIN3B, SRL, CCDC124, MINDY4, XAB2, BACE2, HMBS, MYO1F, RPS28, MDGA1, NPHP3, HLA-DQA1, ACTR2, ZNF362, ZNF132, ZCCHC9, MKNK1, CLDN22, DHRS4, PLD2, ZNF358, GNG12, LIN52, ALAD, SAR1A, NMT2, LITAF, PACRG, ACSM5, TTLL7, MCM3AP, EIF5A, WBP4, TBPL1, CCS, SPATA20, ABO, CKAP2, RHOD, EHD3, ASAP3, PUM1, APOL4, ZNF778, SRP14, NSUN4, ALDH8A1, COX16, FCER1G, AMACR, TCAP, SLC39A4, PERP, TMEM167B, WDR6, SLFN11, PLA2G4C, SVIP, RETSAT, SGCG, SUMF1, SLC1A1, RAB24, TSPAN2, WDR5B, MEIS2, PKD1L2, VMA12, LCN12, RFWD3, RBP1, SLC35F5, FAM20B, SLC2A11, CD44, LYRM2, EPCAM, RIPOR2

Column: 41467_2019_10591_MOESM10_ESM.txt--gene
Caption: the catalog, including QT interval and heart rate variability traits (Supplementary Data 7 and **8**)  Supplementary Data 8
Genes (32): CTSF, HLA-DQA1, MED23, GNG11, SYCP2L, PCOLCE2, RPS26, ARSA, VMA12, HLA-DQB1, PPID, HLA-DRB5, HLA-DPA1, FCER1G, TESC, FLCN, TCF21, FADS2, GSDMA, PLTP, DNAH11, ABO, ZC3H13, CENPV, TIPIN, ESRRA, BLM, OAF, CSE1L, RNF169, GNL3, SLC44A5

Column: 41467_2019_10591_MOESM10_ESM.txt--REPORTED_GENE_S
Caption: the catalog, including QT interval and heart rate variability traits (Supplementary Data 7 and **8**)  Supplementary Data 8
Genes (25): HLA-C, GNG11, SYCP2L, ARSA, FCER1G, ABO, CENPV, HLA-DPA1, FADS1, HLA-DQA1, HLA-DPB1, TCF21, L3MBTL3, ZC3H13, ERBB3, PCIF1, PLEKHB1, HRK, SLC44A5, ETFDH, TRPT1, PCOLCE2, TRIM29, ATG16L1, PLTP

Column: 41467_2019_10591_MOESM10_ESM.txt--MAPPED_GENE
Caption: the catalog, including QT interval and heart rate variability traits (Supplementary Data 7 and **8**)  Supplementary Data 8
Genes (17): ETFDH, TCF21, SYCP2L, TMEM97, HLA-DPA1, FCER1G, PBRM1, CTSF, BLM, PCIF1, GSDMA, L3MBTL3, TRPT1, ARSA, DNAH11, SLC44A5, FADS1

Column: 41467_2019_10591_MOESM4_ESM.txt--FRMD4A
Caption: corrected for eQTL multiple association testing using a 10,000 permutations per locus in a **2**  Supplementary Data 2
Genes (250): ACSF2, LYRM4, TMEM176A, FOXN3, RAB31, VMA12, GNB4, SNX31, LAMC3, FAM180A, FECH, LYSMD1, ASB5, PPP1R15A, FARP2, GTF2H2C, RTN4, TAF1C, TRPT1, KHDRBS3, TUBD1, CYB5D2, FGD4, MUC20, SLC16A8, CAVIN4, NME4, ZC3H13, MED23, RPAP1, CAT, ADAM32, SNRNP25, GSTM5, LY75, PNP, OAF, H6PD, GPX7, OR51E1, ATP8B3, PLD2, PDE4DIP, BTBD1, IDH2, SHKBP1, PLK2, TMEM176B, WIPF1, MCM3AP, KIF16B, GSTM1, PCDHB10, HLA-DQA1, AGA, PDGFRL, GNG11, HSD17B13, HDHD3, ENO1, CKAP2, COL25A1, ACP6, MCFD2, GAS2, AQP3, UQCRFS1, COQ5, RIPK2, KLHL31, NUDT8, HLA-DQB1, XRCC2, IQCN, PIGX, CYBRD1, ZNF534, UMODL1, PYROXD2, MRPL42, TSPYL5, MESP1, ALAD, C19orf44, NUCB1, GNG12, MAPT, MGST3, ZNF75A, SLC36A1, CRYZ, PARVG, ABO, TMEM80, LOXHD1, LIAT1, GSDMA, EFHB, TIMM22, FLCN, DSCC1, FAM153A, KCTD21, SLC1A4, TIMP3, CHST9, EIF4E2, EFCAB7, SLC2A8, FCER1G, LEPROTL1, ADA2, PRR4, C7orf33, TLK1, MRPL28, PLA2G4C, H1-2, POLR1A, P2RX3, LITAF, GOLM1, GTSF1, SIGLEC12, SPATA20, C16orf86, GIPC3, COPB1, SYPL2, HK1, MMP1, PCDHB9, OSGEP, SLC25A4, ZNF100, CD151, SIGLEC16, KATNAL1, ELP1, AP3B2, PLTP, FIRRM, CBLN3, TBX4, AMACR, RPP14, PAM, C1D, KIF2A, NPHP3, TCF21, EXOC2, TESC, ZNF155, TMEM161A, DDA1, CLVS2, NINJ1, NMT2, GLIS2, MED20, TAS2R43, BLM, TRMT112, HLF, TDRD3, NDUFAF4, PGA5, AKAP11, PSMD5, HLA-B, ATG10, CPSF1, NDUFS5, GPRC5A, EIF5A, ANTXRL, HSPA12A, RNF166, ESCO2, MRI1, SLC38A6, ST6GALNAC4, STAM, EIF2A, PFDN1, CCDC124, ZNF507, SRP9, CLDND1, SNRPD1, PAX8, ZNF232, SLC38A11, FAM20A, IHO1, WDR76, ARSA, GYPC, AKR1C2, PGA3, ACTR2, SLC2A11, PGAP6, CHCHD2, ZNF749, ZNF132, ACCS, ZDHHC2, BYSL, TARS3, REPIN1, ZC3H3, ASAP3, THNSL2, ZNF713, CABLES2, POLR2L, PROM1, TFAP2B, AKAP7, FHL3, SLC13A4, MTMR9, NQO1, AADAT, MAX, RPS28, GM2A, GXYLT2, DNAH11, ABCF2, FLVCR2, PTTG1IP, DCTD, HTATIP2, ACSM5, PEX6, ZDHHC21, PAFAH2, ZNF597, SERPINB8, RPS27L, FBN2, SRP54, ALOX5, FAH, ACSS3, RNASEH2B, QRFPR

Column: 41467_2019_10591_MOESM9_ESM.txt--gene
Caption: associations in the catalog, including QT interval and heart rate variability traits (Supplementary Data **7**)  Supplementary Data 7
Genes (38): PPID, ABO, HLA-DRB5, CRTAC1, ABCF1, TCF21, ALDH7A1, GPAA1, PRKCA, HLA-DQA1, ADK, KATNAL1, ECHS1, MTSS1, FCER1G, VMA12, CPNE5, KCNMA1, MFAP3L, EIF3CL, FADS2, SLC44A5, RAB4B, LIG3, PDK1, SPP1, PDCD1LG2, CSNK2B, CANT1, NTAN1, HLA-DPA1, ARSA, ZNF641, TDRD6, CTSF, HLA-DQB1, ENTPD6, RPS26

Column: 41467_2019_10591_MOESM9_ESM.txt--REPORTED_GENE_S
Caption: associations in the catalog, including QT interval and heart rate variability traits (Supplementary Data **7**)  Supplementary Data 7
Genes (36): ZNF816, MEPE, ATG16L1, KCNMA1, PDK1, ATXN2L, ECHS1, SLC25A27, TCF21, CRTAC1, HLA-DPB1, MTSS1, FADS1, OPLAH, MFAP3L, PPP1R10, PRKCA, ENTPD6, ZNF641, LIG3, SLC44A5, ETFDH, FCER1G, ERBB3, PDCD1LG2, ABO, PPIL1, ADK, ARSA, HLA-DQA1, APOM, PDXDC1, HLA-C, HLA-DPA1, KATNAL1, ALDH7A1

Column: 41467_2019_10591_MOESM9_ESM.txt--MAPPED_GENE
Caption: associations in the catalog, including QT interval and heart rate variability traits (Supplementary Data **7**)  Supplementary Data 7
Genes (25): PDK1, KCNMA1, HLA-DPA1, ECHS1, C6orf89, CTSF, FCER1G, GPAA1, PPP1R10, ARSA, ADK, ETFDH, TMEM97, LIG3, PRKCA, FADS1, ZNF641, ENTPD6, ZNF816-ZNF321P, CANT1, ALDH7A1, CRTAC1, SLC44A5, MFAP3L, TCF21
